Paper: PMC4449808
Gene lists read by software from the paper's tables and supplementary files (Rummagene). Names were converted to human gene symbols, whatever the organism studied; row order is not kept.

Column: v1.xml-Table_5-Day_89
Genes (8): FASN, IGF1, IGF1R, IGF2, LIPE, LPL, PPARG, UCP1
